Paper: PMC13543431
Gene lists read by software from the paper's tables and supplementary files (Rummagene). Names were converted to human gene symbols, whatever the organism studied; row order is not kept.

Column: 12885_2026_16343_MOESM1_ESM.xlsx-Sheet1-Unnamed_1
Genes (5): ARL4C, KLF3, LMNA, SLC2A3, TIMP1
